Gene lists read by software from the paper's tables and supplementary files (Rummagene). Names were converted to human gene symbols, whatever the organism studied; row order is not kept.

Genes (6): IGF1, PLAUR, TIMP2, S100A2, SRD5A2, CANX
Column: pat-2023-0090-0006-531175.nxml--Acronym
Caption: results were discordant in at least one of the two publicly available data sets (**Table 2**)  Comparative analysis of the clinical impact of the expression of defined marker genes in PCa from patients with tumors including all Gleason Scoresp valueIGF1TIMP2PLAURCANXS100A2SRD5A2

Paper: PMC10733933
